Paper: PMC12509409
Source: Rummagene, which extracts columns of genes from supplementary tables. Genes are given as human symbols even where the study used another organism, and not in the table's order.

Column: 13059_2025_3813_MOESM2_ESM.xlsx-Table_S1-Table_S1_Panel_of_221_genes_encoding_human_splicing_factors_SFs; 13059_2025_3813_MOESM2_ESM.xlsx-Table_S1-Unnamed_1
Genes (221): AQR, BCAS2, BCLAF1, BICC1, BUD13, BUD31, CELF1, CELF2, CELF3, CELF4, CELF5, CELF6, CLASRP, CPSF6, CPSF7, CSTF2, CSTF2T, CWC15, CWC22, CWC25, ELAVL1, ELAVL2, ELAVL3, ELAVL4, ESRP1, ESRP2, EWSR1, FUBP1, FUBP3, FUS, GRSF1, HNRNPA0, HNRNPA1, HNRNPA1L2, HNRNPA2B1, HNRNPA3, HNRNPAB, HNRNPC, HNRNPCL1, HNRNPD, HNRNPDL, HNRNPF, HNRNPH1, HNRNPH2, HNRNPH3, HNRNPK, HNRNPL, HNRNPLL, HNRNPM, HNRNPR, HNRNPU, HNRNPUL1, HNRNPUL2, ISY1, KHDRBS1, KHDRBS2, KHDRBS3, KHSRP, LSM1, LSM10, LSM2, LSM3, LSM4, LSM5, LSM6, LSM7, LSM8, LUC7L, LUC7L2, LUC7L3, MAGOH, MBNL1, MBNL2, MBNL3, MEX3B, MEX3C, MEX3D, MSI1, MSI2, NAA38, NELFE, NOVA1, NOVA2, PCBP1, PCBP2, PCBP3, PCBP4, PNISR, PRP4K, PRPF18, PRPF19, PRPF3, PRPF38A, PRPF38B, PRPF4, PRPF40A, PRPF40B, PRPF6, PRPF8, PSIP1, PTBP1, PTBP2, PTBP3, PUF60, QKI, RALY, RALYL, RAVER1, RAVER2, RBFOX1, RBFOX2, RBM10, RBM12, RBM12B, RBM14, RBM15, RBM15B, RBM17, RBM18, RBM19, RBM20, RBM22, RBM23, RBM24, RBM25, RBM26, RBM27, RBM28, RBM3, RBM33, RBM34, RBM38, RBM39, RBM4, RBM41, RBM42, RBM43, RBM45, RBM47, RBM4B, RBM5, RBM6, RBM7, RBM8A, RBMS1, RBMS2, RBMS3, RBMX, RBMX2, RBMXL2, RBPMS, RBPMS2, RNPC3, RNPS1, SART1, SART3, SCAF1, SCAF11, SCAF4, SCAF8, SF1, SF3A1, SF3A2, SF3A3, SF3B1, SF3B2, SF3B3, SF3B4, SFPQ, SFSWAP, SLU7, SMNDC1, SMU1, SNRNP200, SNRNP25, SNRNP27, SNRNP35, SNRNP40, SNRNP48, SNRNP70, SNRPA, SNRPA1, SNRPB, SNRPB2, SNRPC, SNRPD1, SNRPD2, SNRPD3, SNRPE, SNRPF, SNRPG, SNRPN, SREK1, SRPK1, SRPK2, SRPK3, SRRM1, SRRM2, SRRM4, SRSF1, SRSF10, SRSF11, SRSF12, SRSF2, SRSF3, SRSF4, SRSF5, SRSF6, SRSF7, SRSF8, SRSF9, SYF2, TIA1, TIAL1, TRA2A, TRA2B, U2AF1, U2AF1L4, U2AF2, U2SURP, UHMK1

Column: 13059_2025_3813_MOESM2_ESM.xlsx-Table_S4-Table_S4_Panel_of_468_actionable_cancer_genes
Genes (468): ABL1, ABRAXAS1, ACVR1, AGO2, AKT1, AKT2, AKT3, ALK, ALOX12B, AMER1, ANKRD11, APC, AR, ARAF, ARID1A, ARID1B, ARID2, ARID5B, ASXL1, ASXL2, ATM, ATR, ATRX, AURKA, AURKB, AXIN1, AXIN2, AXL, B2M, BABAM1, BAP1, BARD1, BBC3, BCL10, BCL2, BCL2L1, BCL2L11, BCL6, BCOR, BIRC3, BLM, BMPR1A, BRAF, BRCA1, BRCA2, BRD4, BRIP1, BTK, CALR, CARD11, CARM1, CASP8, CBFB, CBL, CCND1, CCND2, CCND3, CCNE1, CCNQ, CD274, CD276, CD79A, CD79B, CDC42, CDC73, CDH1, CDK12, CDK4, CDK6, CDK8, CDKN1A, CDKN1B, CDKN2A, CDKN2B, CDKN2C, CEBPA, CENPA, CHEK1, CHEK2, CIC, COP1, CREBBP, CRKL, CRLF2, CSDE1, CSF1R, CSF3R, CTCF, CTLA4, CTNNB1, CUL3, CXCR4, CYLD, CYSLTR2, DAXX, DCUN1D1, DDR2, DICER1, DIS3, DNAJB1, DNMT1, DNMT3A, DNMT3B, DOT1L, DROSHA, DUSP4, E2F3, EED, EGFL7, EGFR, EIF1AX, EIF4A2, EIF4E, ELF3, ELOC, EP300, EPAS1, EPCAM, EPHA3, EPHA5, EPHA7, EPHB1, ERBB2, ERBB3, ERBB4, ERCC2, ERCC3, ERCC4, ERCC5, ERF, ERG, ERRFI1, ESR1, ETV1, ETV6, EZH1, EZH2, FANCA, FANCC, FAT1, FBXW7, FGF19, FGF3, FGF4, FGFR1, FGFR2, FGFR3, FGFR4, FH, FLCN, FLT1, FLT3, FLT4, FOXA1, FOXL2, FOXO1, FOXP1, FUBP1, FYN, GATA1, GATA2, GATA3, GLI1, GNA11, GNAQ, GNAS, GPS2, GREM1, GRIN2A, GSK3B, H1-2, H2BC5, H3-3A, H3-3B, H3-4, H3-5, H3C1, H3C10, H3C11, H3C12, H3C13, H3C14, H3C2, H3C3, H3C4, H3C6, H3C7, H3C8, HGF, HLA-A, HLA-B, HNF1A, HOXB13, HRAS, ICOSLG, ID3, IDH1, IDH2, IFNGR1, IGF1, IGF1R, IGF2, IKBKE, IKZF1, IL10, IL7R, INHA, INHBA, INPP4A, INPP4B, INPPL1, INSR, IRF4, IRS1, IRS2, JAK1, JAK2, JAK3, JUN, KDM5A, KDM5C, KDM6A, KDR, KEAP1, KIT, KLF4, KMT2A, KMT2B, KMT2C, KMT2D, KMT5A, KNSTRN, KRAS, LATS1, LATS2, LMO1, LYN, MALT1, MAP2K1, MAP2K2, MAP2K4, MAP3K1, MAP3K13, MAP3K14, MAPK1, MAPK3, MAPKAP1, MAX, MCL1, MDC1, MDM2, MDM4, MED12, MEF2B, MEN1, MET, MGA, MITF, MLH1, MPL, MRE11, MSH2, MSH3, MSH6, MSI1, MSI2, MST1, MST1R, MTOR, MUTYH, MYC, MYCL, MYCN, MYD88, MYOD1, NBN, NCOA3, NCOR1, NEGR1, NF1, NF2, NFE2L2, NFKBIA, NKX2-1, NKX3-1, NOTCH1, NOTCH2, NOTCH3, NOTCH4, NPM1, NRAS, NSD1, NSD2, NSD3, NTHL1, NTRK1, NTRK2, NTRK3, NUF2, NUP93, PAK1, PAK5, PALB2, PARP1, PAX5, PBRM1, PDCD1, PDCD1LG2, PDGFRA, PDGFRB, PDPK1, PGR, PHOX2B, PIK3C2G, PIK3C3, PIK3CA, PIK3CB, PIK3CD, PIK3CG, PIK3R1, PIK3R2, PIK3R3, PIM1, PLCG2, PLK2, PMAIP1, PMS1, PMS2, PNRC1, POLD1, POLE, PPARG, PPM1D, PPP2R1A, PPP4R2, PPP6C, PRDM1, PRDM14, PREX2, PRKAR1A, PRKCI, PRKD1, PRKN, PTCH1, PTEN, PTP4A1, PTPN11, PTPRD, PTPRS, PTPRT, RAB35, RAC1, RAC2, RAD21, RAD50, RAD51, RAD51B, RAD51C, RAD51D, RAD52, RAD54L, RAF1, RARA, RASA1, RB1, RBM10, RECQL, RECQL4, REL, RET, RHEB, RHOA, RICTOR, RIT1, RNF43, ROS1, RPS6KA4, RPS6KB2, RPTOR, RRAGC, RRAS, RRAS2, RTEL1, RUNX1, RXRA, RYBP, SDHA, SDHAF2, SDHB, SDHC, SDHD, SESN1, SESN2, SESN3, SETD2, SF3B1, SH2B3, SH2D1A, SHOC2, SHQ1, SLX4, SMAD2, SMAD3, SMAD4, SMARCA4, SMARCB1, SMARCD1, SMO, SMYD3, SOCS1, SOS1, SOX17, SOX2, SOX9, SPEN, SPOP, SPRED1, SRC, SRSF2, STAG2, STAT3, STAT5A, STAT5B, STK11, STK40, SUFU, SUZ12, SYK, TAP1, TAP2, TBX3, TCF3, TCF7L2, TEK, TENT5C, TERT, TET1, TET2, TGFBR1, TGFBR2, TMEM127, TMPRSS2, TNFAIP3, TNFRSF14, TOP1, TP53, TP53BP1, TP63, TRAF2, TRAF7, TSC1, TSC2, TSHR, U2AF1, UPF1, VEGFA, VHL, VTCN1, WHR1, WT1, WWTR1, XIAP, XPO1, XRCC2, YAP1, YES1, ZFHX3, ZRSR2

Column: 13059_2025_3813_MOESM2_ESM.xlsx-Table_S4-Unnamed_1
Genes (467): ABL1, ABRAXAS1, ACVR1, AGO2, AKT1, AKT2, AKT3, ALK, ALOX12B, AMER1, ANKRD11, APC, AR, ARAF, ARID1A, ARID1B, ARID2, ARID5B, ASXL1, ASXL2, ATM, ATR, ATRX, AURKA, AURKB, AXIN1, AXIN2, AXL, B2M, BABAM1, BAP1, BARD1, BBC3, BCL10, BCL2, BCL2L1, BCL2L11, BCL6, BCOR, BIRC3, BLM, BMPR1A, BRAF, BRCA1, BRCA2, BRD4, BRIP1, BTK, CALR, CARD11, CARM1, CASP8, CBFB, CBL, CCND1, CCND2, CCND3, CCNE1, CCNQ, CD274, CD276, CD79A, CD79B, CDC42, CDC73, CDH1, CDK12, CDK4, CDK6, CDK8, CDKN1A, CDKN1B, CDKN2A, CDKN2B, CDKN2C, CEBPA, CENPA, CHEK1, CHEK2, CIC, COP1, CREBBP, CRKL, CRLF2, CSDE1, CSF1R, CSF3R, CTCF, CTLA4, CTNNB1, CUL3, CXCR4, CYLD, CYSLTR2, DAXX, DCUN1D1, DDR2, DICER1, DIS3, DNAJB1, DNMT1, DNMT3A, DNMT3B, DOT1L, DROSHA, DUSP4, E2F3, EED, EGFL7, EGFR, EIF1AX, EIF4A2, EIF4E, ELF3, ELOC, EP300, EPAS1, EPCAM, EPHA3, EPHA5, EPHA7, EPHB1, ERBB2, ERBB3, ERBB4, ERCC2, ERCC3, ERCC4, ERCC5, ERF, ERG, ERRFI1, ESR1, ETV1, ETV6, EZH1, EZH2, FANCA, FANCC, FAT1, FBXW7, FGF19, FGF3, FGF4, FGFR1, FGFR2, FGFR3, FGFR4, FH, FLCN, FLT1, FLT3, FLT4, FOXA1, FOXL2, FOXO1, FOXP1, FUBP1, FYN, GATA1, GATA2, GATA3, GLI1, GNA11, GNAQ, GNAS, GPS2, GREM1, GRIN2A, GSK3B, H1-2, H2BC5, H3-3A, H3-3B, H3-4, H3-5, H3C1, H3C10, H3C11, H3C12, H3C13, H3C14, H3C2, H3C3, H3C4, H3C6, H3C7, H3C8, HGF, HLA-A, HLA-B, HNF1A, HOXB13, HRAS, ICOSLG, ID3, IDH1, IDH2, IFNGR1, IGF1, IGF1R, IGF2, IKBKE, IKZF1, IL10, IL7R, INHA, INHBA, INPP4A, INPP4B, INPPL1, INSR, IRF4, IRS1, IRS2, JAK1, JAK2, JAK3, JUN, KDM5A, KDM5C, KDM6A, KDR, KEAP1, KIT, KLF4, KMT2A, KMT2B, KMT2C, KMT2D, KMT5A, KNSTRN, KRAS, LATS1, LATS2, LMO1, LYN, MALT1, MAP2K1, MAP2K2, MAP2K4, MAP3K1, MAP3K13, MAP3K14, MAPK1, MAPK3, MAPKAP1, MAX, MCL1, MDC1, MDM2, MDM4, MED12, MEN1, MET, MGA, MITF, MLH1, MPL, MRE11, MSH2, MSH3, MSH6, MSI1, MSI2, MST1, MST1R, MTOR, MUTYH, MYC, MYCL, MYCN, MYD88, MYOD1, NBN, NCOA3, NCOR1, NEGR1, NF1, NF2, NFE2L2, NFKBIA, NKX2-1, NKX3-1, NOTCH1, NOTCH2, NOTCH3, NOTCH4, NPM1, NRAS, NSD1, NSD2, NSD3, NTHL1, NTRK1, NTRK2, NTRK3, NUF2, NUP93, PAK1, PAK5, PALB2, PARP1, PAX5, PBRM1, PDCD1, PDCD1LG2, PDGFRA, PDGFRB, PDPK1, PGR, PHOX2B, PIK3C2G, PIK3C3, PIK3CA, PIK3CB, PIK3CD, PIK3CG, PIK3R1, PIK3R2, PIK3R3, PIM1, PLCG2, PLK2, PMAIP1, PMS1, PMS2, PNRC1, POLD1, POLE, PPARG, PPM1D, PPP2R1A, PPP4R2, PPP6C, PRDM1, PRDM14, PREX2, PRKAR1A, PRKCI, PRKD1, PRKN, PTCH1, PTEN, PTP4A1, PTPN11, PTPRD, PTPRS, PTPRT, RAB35, RAC1, RAC2, RAD21, RAD50, RAD51, RAD51B, RAD51C, RAD51D, RAD52, RAD54L, RAF1, RARA, RASA1, RB1, RBM10, RECQL, RECQL4, REL, RET, RHEB, RHOA, RICTOR, RIT1, RNF43, ROS1, RPS6KA4, RPS6KB2, RPTOR, RRAGC, RRAS, RRAS2, RTEL1, RUNX1, RXRA, RYBP, SDHA, SDHAF2, SDHB, SDHC, SDHD, SESN1, SESN2, SESN3, SETD2, SF3B1, SH2B3, SH2D1A, SHOC2, SHQ1, SLX4, SMAD2, SMAD3, SMAD4, SMARCA4, SMARCB1, SMARCD1, SMO, SMYD3, SOCS1, SOS1, SOX17, SOX2, SOX9, SPEN, SPOP, SPRED1, SRC, SRSF2, STAG2, STAT3, STAT5A, STAT5B, STK11, STK40, SUFU, SUZ12, SYK, TAP1, TAP2, TBX3, TCF3, TCF7L2, TEK, TENT5C, TERT, TET1, TET2, TGFBR1, TGFBR2, TMEM127, TMPRSS2, TNFAIP3, TNFRSF14, TOP1, TP53, TP53BP1, TP63, TRAF2, TRAF7, TSC1, TSC2, TSHR, U2AF1, UPF1, VEGFA, VHL, VTCN1, WHR1, WT1, WWTR1, XIAP, XPO1, XRCC2, YAP1, YES1, ZFHX3, ZRSR2
